Source: Rummagene, which extracts columns of genes from supplementary tables. Genes are given as human symbols even where the study used another organism, and not in the table's order.

Genes (8): INSIG1, CXCL8, CXCL9, MMP1, ANGPTL4, NRP2, ARG2, IFNGR1
Column: pone.0130980.s009.xlsx-Sheet1-Unnamed_2
Caption: these gene levels were not upregulated in our primary xenograft model treated with sunitinib (**S1 Table**)  mRNA changes after sunitinib treatment in KURC1 and KURC2 xenograft tumors.Microarray analysis were performed using Affymetrix GeneChip Human Gene 1.0 ST Arrays. The 8 genes were previous report related with resistance to sunitinib or sorafenib in RCC.(XLSX)  Click here for additional data file

Paper: PMC4482605
